Paper: PMC8514946
Gene lists read by software from the paper's tables and supplementary files (Rummagene). Names were converted to human gene symbols, whatever the organism studied; row order is not kept.

Column: DataSheet_1.docx-3-Antigen
Caption: phenotypes of the cloned single cells are summarized in Tables 2 and 3 . **Supplementary Table 1**  Click here for additional data file
Genes (21): BTLA CD14 CD19 CD27 CD38 CD4 CD8A CXCR3 CXCR5 FOXP3 HAVCR2 ICOS IL17A IL2 IL4 IL6 IL7R STAT1 TIGIT TNF TNFRSF4
